Paper: PMC4352365
Gene lists read by software from the paper's tables and supplementary files (Rummagene). Names were converted to human gene symbols, whatever the organism studied; row order is not kept.

Column: ccr30003-0110.nxml--Gene
Caption: variants with low-quality values generated by GATK output, resulting in a new total of 6**2**  Results of the exome sequence and confirmation by Sanger sequencingGPR52MYOGIARS2ITGA4EML4FOXP1FHDC1PRKAA1SPERTMCTP2TRPV3ALOX12USP36COCH
Genes (14): PRKAA1, CBY2, ALOX12, GPR52, EML4, MCTP2, USP36, FHDC1, ITGA4, IARS2, COCH, TRPV3, MYOG, FOXP1
